Paper: PMC13681528
Source: Rummagene, which extracts columns of genes from supplementary tables. Genes are given as human symbols even where the study used another organism, and not in the table's order.

Column: mmc2.xlsx-Table_S2-Table_S2_Surface_staining_antibodies_information
Genes (5): CD19, CD4, CD14, CCR7, CD8A
